Source: Rummagene, which extracts columns of genes from supplementary tables. Genes are given as human symbols even where the study used another organism, and not in the table's order.

Genes (49): RPL6, SNRPE, RPS13, RPS28, SNRPG, SNRNP200, RRM1, EIF4A3, RPS6, RPS8, SNU13, RPS11, H2BC11, PSMA6, RPL13, RPS20, SNRPA1, PLK1, SF3B5, PUF60, RPL4, RPL11, HNRNPK, WDR70, RPL17, PCNA, RPL15, HSPE1, RAN, RRM2, SNRPF, MED30, CDC45, UBL5, WEE1, POLR2C, POLR2L, SNRPB, DONSON, PSMB3, PRPF38A, FAU, SMU1, RPS29, RPL23, ANKLE2, RPL12, RPS19, TXNL4A
Column: 41375_2023_2098_MOESM1_ESM.xlsx-A-Top_50_essntial_genes_in_AML_DepMap_v_22Q4

Genes (1857): ITSN2, DRAM2, B3GNT2, TP73, PRR14, FRAT2, TBKBP1, ADCK5, NKRF, ATAD2B, GSK3A, HAVCR2, H4C3, MAP3K1, UCN, SEMA4A, CDHR4, MSL2, STK10, NHERF1, ZBTB35, C18orf21, CD6, SERPINF2, FCAR, DLX4, PKN1, FHL3, FERMT3, STK11IP, CNOT3, GNMT, CAMKV, ARHGEF1, CCDC69, TGM5, RALGAPA2, RAB20, ONECUT2, FGD3, SLC50A1, SCIMP, NCF1, MYLIP, JMJD1C, CCR6, ARRDC2, BAG4, IL1RAP, FOXP4, MTMR14, ASB2, MRPS18A, RAE1, ARF3, PRMT2IP, MAN2A2, ZBTB33, DYRK1A, BRPF1, ASMTL, MCEMP1, GRK2, GIPR, HK2, SIRT7, KMT2C, LPAR2, RASGRP4, SLC25A37, SLC5A10, RNF168, DNAJC5B, POLR1D, SCAF11, PEX16, CXCR3, GRIPAP1, DGKD, VENTX, RHOG, ZCCHC10, MED13L, RGS1, RHOF, KHDRBS1, PEAK3, RNASE6, RALY, EOMES, CLEC4D, RIPOR2, NEK8, KATNA1, LDLRAD3, TXLNB, PPP4R3A, TBC1D14, GNA13, EPS8L1, CORO2A, TALDO1, MID1IP1, KCNE1, KBTBD7, LCT, EPB42, ZNF438, FASTKD5, COL9A2, ARID3A, ADGRG5, LIMD2, FKBP6, COX4I1, MAN2B1, LINS1, PPP1R3D, TNFSF14, ZNF200, GPBAR1, SUGP1, SLC75A1, MKRN3, RNF113A, CRBN, YRDC, ZNF689, DEPDC5, TIPE1, TSPO2, BIN2, NSD3, GPR34, CYTH1, TMT1B, RAB11FIP1, PITHD1, MS4A4E, ZNF787, H3C13, CYBA, CRLF2, NBEAL2, PTPRE, GTF2B, SRPK3, ANKRD22, PARL, SPAST, VSTM1, TAGAP, COP1, IL31RA, LYN, ZNF526, FCGR2B, GM2A, DENND1A, SIRPG, GAK, BID, HOXA13, SERPINA1, UIMC1, CD300LF, RPP38, ZNF800, CLCN1, PREP, SLC8B1, TESK2, CATSPER1, DNAH17, TENT5C, SPI1, UBXN7, FLT3, CHI3L1, MIP, KLHL24, TREML2, SMTNL2, PLSCR1, ZNF766, ARHGAP25, AXIN1, OCEL1, SPSB3, SLC11A1, PTPRC, RNF139, HYCC2, RASSF2, SYF2, GUCD1, PKIB, IFNAR2, RHAG, STX11, ANKRD18B, PHF21A, SON, CD96, TKTL1, PTK2B, ARFGAP2, GCGR, CD247, EIF4E3, IL27RA, PDE4D, CAPN15, SH3KBP1, PREX1, IL4I1, PRL, MYCN, IGFBP2, NUTM2A, C1orf162, ZNF552, SETD2, TOR2A, KDM4B, CREG1, AMBRA1, AIM2, CHRNE, ZXDC, TET2, BMP8B, B3GNT8, DIAPH1, SMAP2, TSHZ1, WAPL, PHLPP1, SREBF1, CCNA1, WIPF1, PIK3CB, CCDC174, RASSF1, SAG, COIL, TWF2, YJU2, NAIF1, C6orf136, MINDY1, SIRPD, TSLIG3C, PAK6, ZNF430, RFXANK, IGBP1, GLT1D1, SLC6A12, BTG2, SLC2A9, FRMD3, HVCN1, GTF3C5, MSL1, FKBP5, IL18RAP, CHST11, CXorf38, MLXIPL, SLC45A4, PRAM1, APBA3, ADGRE3, HBG2, BMI1, STRC, YTHDF1, ZNF648, FOXP3, PPTC7, APAF1, ST18, DAZAP2, CCDC73, BRAF, SLAMF1, LLGL2, SLC34A1, GGA1, FOXD2, ZNF830, ZNF333, CYB5R4, SART1, IGHMBP2, ATP11A, GMEB2, ARRB2, RPIA, KLF13, SF3B2, LOC102724197, CES1, TNN, HMGCR, F12, POLR1F, MKNK2, SLC7A10, CWF19L1, USE1, ARHGAP30, RNF175, CEP350, CRACR2B, GPR15, TNFSF9, DNAJC21, BMX, VASP, PTP4A3, TMEM71, CACNA2D4, ARHGEF3, ADAMDEC1, RAB27A, DNM2, NKD1, OSCAR, ZNF684, NCF2, TNFSF13, SLC22A31, ZNF460, ZNF277, PDZD7, RHCE, GRPEL1, ARID5A, REPS1, GPR132, MCPH1, OMG, RPS9, CXCL8, ZBTB11, AHCTF1, ATP5F1B, BTNL8, ZFTRAF1, MARF1, ZNF644, MRPL54, TNFRSF14, TMPRSS11D, RASGEF1C, LPL, STAR, LRTM2, AHSP, WT1, PLEKHF2, RNF220, CD14, ACSL6, FRRS1, UQCRB, ARHGAP45, HEPACAM2, LY86, MOB3A, GPR183, RBL2, HBZ, FAM76B, BAZ1A, SMCR8, CMTM3, HDGF, GYPA, CATSPERG, RGS18, PELI2, CIMAP1B, BNIP2, DUSP22, RAB8A, TP53BP2, GPR65, BLOC1S4, TRIM71, WDR53, CDC123, CX3CR1, SYTL1, PARP6, FUT7, LGALS2, GMEB1, CD3E, MAML1, SEPHS2, ELF4, PGD, GMFG, TBX20, UTP23, LGALS8, PTPN6, TEPSIN, RP1L1, NFKBIE, SLCO4C1, UBALD2, STK26, RPS27, C22orf39, OVOL1, MARK2, PRKCD, ZSWIM1, R3HCC1, CNR1, SIGLEC10, PRAME, H2AC13, S100B, PSMG3, PTRHD1, DCUN1D2, BLOC1S3, PARP10, LGALS12, ELF1, CSF2RA, SP1, TRIM36, WDR86, TLR7, RETN, POMK, KCNN1, UNC93B1, FBXO45, DISC1, MXI1, AVPR2, AAR2, CCDC22, UBXN11, FUNDC2, FAM53B, SIGLEC14, LRRN2, TAF11, KIR3DL2, GPI, GOLGA8K, IL10RB, CT45A5, UFC1, CRLF3, TUSC2, CD5, REEP4, MYL4, TBC1D22B, ZPR1, GOLGA7B, MS4A14, NCR3, SYT17, FITM1, BICDL1, NTRK1, CCRL2, MED9, PIK3CG, SSH2, PPP2R5A, LILRA2, MMEL1, MROH1, PMAIP1, CCDC97, ARRDC1, CCND3, SH2D1B, RAB5IF, ALAS1, ALKBH7, NRG4, ZNF92, ZNF687, GLUD2, LYPLA2, GBP5, METTL18, OLIG2, CEACAM6, FUT4, SLA, PRCC, GGT1, NACA2, PSTPIP1, POLDIP3, TTI2, PPM1D, PYCARD, ELL, EIF3G, TMEM183A, PABPC1, SPAG6, MADD, BCL11B, LRMDA, LILRB3, CD180, LRRC24, AGER, EEF2, KLK1, PAIP2, DYM, CD70, DCP1A, EIF3H, SIPA1, PTPRN2, SNX20, DEF6, BRAP, CEACAM1, DHRS9, COLEC11, ASGR2, BIK, RCHY1, PLIN5, FRG1, PGPEP1, CATIP, DNASE1L2, NIPBL, MAP3K15, EDDM13, KDM1B, SELPLG, GRB2, SH2D2A, IL23A, HACD4, ACAP1, KCNQ1, HMBS, UBXN1, NINJ2, RNF130, TSNAX, SLBP, FBXL20, TMT1A, SIGLECL1, AIP, ACSS2, EIF4A3, ZNF564, SNX10, QRICH1, LY9, LILRA1, H2BC15, TBX21, C21orf91, ZBTB10, CYTH4, MYO1F, TKT, DENND4A, SORCS1, SATB2, SHKBP1, GSR, CCNT2, UPB1, SDE2, TAF5L, ZNF865, EAF1, TMEM176B, DCLRE1C, GPA33, ZNF264, EEF1A1, VPS11, VNN1, MYBPH, TPPP, POM121C, MACO1, DENND4B, RCOR1, SNRPB2, LGALS9B, FAAP24, SMPD2, CDH23, LYZ, MEI1, ONECUT3, MZT1, PARP8, ANKRD49, F11R, USPL1, KAT5, USP44, SLC67A2, ROGDI, GPR174, FAM117B, TLR6, DOCK11, CCL22, CHD8, SPNS2, KRT79, TYMP, TLR2, PANK2, C9orf72, TENT5A, ABCC6, CST7, ICOS, REM2, GPR18, BAZ2B, AKAP8, SLC25A28, B4GALT3, JTB, IFIH1, THAP12, SCAMP2, CYTIP, GPATCH3, RAP1GAP, IGFLR1, CCDC137, ZBTB34, UQCC6, UBE2E1, PNLDC1, RPL30, SLC7A6OS, STK4, ABCD1, BAZ2A, OPRL1, MTUS2, TMEM176A, OGFR, FGR, TSC22D4, RBM33, CHIT1, PRKCB, ZNF24, ZNF581, CLP1, FES, SREK1IP1, ZCCHC8, GUSB, CIMIP2B, NOSIP, DLEU7, NLRP12, CCDC32, MRPL44, STAC3, MOSPD3, TPSD1, SNRK, ADGRD2, ANKS1A, ING1, SDS, SCNM1, APH1A, BAHD1, TBC1D1, FLVCR2, POU4F1, MROH6, HMX3, RFLNB, MAD2L1BP, SOWAHD, SCAF8, RRAGD, BRD2, CEBPE, C3AR1, CDC40, MYO1A, HBG1, EFCAB12, AFTPH, FLOT2, AOC1, CRYBB1, FBXL12, ZFAND2B, PHF12, SRSF5, ZBTB24, MTMR7, AP1S2, TSSK6, TIMM17B, IRF7, CCNI, ZNF296, JAK2, EML3, KLRK1, RUNDC3A, ADIPOR2, MKNK1, THAP11, PIAS1, FAM32A, CCDC121, USP3, MYL11, DENND6B, ILDR2, CNOT8, USP39, HK3, RXFP2, FEM1A, LAX1, RHBDL3, RNF122, CD7, MTG2, CEBPA, C15orf61, SPATC1, ZNF335, IDH3B, FCGR3A, LIN7A, RNASET2, USP7, ERP29, FFAR2, RAB4A, ADAMTS17, CTSS, MBD1, TRIM13, HCLS1, KAT7, MMP9, FFAR4, PSPC1, RPS24, AGPAT2, NFKBIB, RBM15, SH3BP2, CEP85, CD101, AQP3, KRT73, DEDD2, BORCS6, CXCR5, NKG7, BCL2L15, TPRN, PNP, TIMM29, ATP6V1F, GPR160, CLEC2B, NEUROG3, TDRD9, CLCN6, KANSL2, IGSF10, DKK2, MCRIP2, VMA22, CD8A, ZCCHC2, FYB1, MIIP, ZNF385A, APOBEC2, SLC28A3, MPZ, TRIM72, C20orf202, ANAPC16, RHOT1, TEN1, RPF1, CD69, LILRA5, RSL1D1, COX5B, CELA1, ARHGAP15, SDHAF1, PPP1R1B, STYXL2, HIGD2A, TNNT1, NLGN3, ZDHHC3, RSL24D1, MORC3, BRD1, NXT1, RNF38, ZNF683, CD1D, USF1, ITIH1, S100A12, GYPB, MST1, PDK1, ATF6B, COL23A1, FOXP2, KLHL26, MKRN1, RCE1, ZFR2, NADK, CRKL, TFAP2E, CD93, MTSS1, ATG4D, SAFB, TREM1, TLR1, DUSP2, MAK, OR52K1, CCR1, GOLGA8J, ZNF845, CD300LB, MCM9, B4GALNT3, CLDN19, PIM1, ZBTB5, RNF39, PPP1R15B, RALGDS, SF3A1, FOXN2, IL12RB1, ATG4B, ARAP1, KLRC2, SDHB, TADA1, SASH3, RBM39, CDKN2D, ALOX5, CD53, MEAF6, ARK2C, FBP1, HHEX, UBE2M, ATG16L2, PDE6G, TMEM266, VCPIP1, DEGS2, H2BC18, LILRA6, DCAF15, E2F6, NPM2, CCDC28A, RNASE3, WDR83, FPR2, NUGGC, SLC4A1, APOBR, MBD6, ZNF467, RFX2, BCL2A1, WBP2, GID8, AP5B1, SESN1, RPS6KA5, RAB11FIP4, RASGRP3, MOB3B, ARRB1, MEGF10, CNPY3, ZNF816, FUOM, SLC39A11, RPS6KA3, CD300E, PIAS4, JPH4, CYSLTR2, WNT10A, UNCX, NCOA2, LCP2, CTDP1, ZBTB3, FCGR1A, SIGLEC5, DTHD1, ZFR, INSIG1, CITED4, MT1G, CNGA4, AZU1, AIF1, CR1, GPR52, NR5A2, ZNF267, LILRB4, RLF, H2BC13, SLITRK4, PYHIN1, ITPKB, CHRNA7, GTPBP1, EIF3K, TMEM102, KDM4C, TRIM25, CA2, NPHP4, NEU4, KSR1, UNC5C, AKAP17A, MS4A7, SNAP23, CLEC4A, TRPV6, GMIP, MT1F, ELF2, MITD1, GPR141, LBP, ERAS, CSK, LRG1, TUBA4A, KMT5B, TYK2, IDI1, TYROBP, TOGARAM2, SLFN14, FBXO42, LTA, CENPC, SRGN, MAP2K7, BPI, HSF1, TBC1D8, NUFIP2, TRMT6, CDC42SE1, E4F1, ZSCAN25, HLX, ARID4A, PYGL, SOFU1, UBE2I, MAP3K11, TRIM21, RNASE2, KLRC3, TNFSF8, RELT, TXK, SCUBE1, AGO4, ZC3H10, HRH2, MILR1, ZNF597, ZSCAN9, ARMH1, RAP2B, KLHDC7B, PPP1R9B, NAPRT, SNX4, PPP1CA, CLASRP, CYRIB, PPIF, HELZ, RPGRIP1, PHKA2, RGL4, MNDA, DEAF1, GPR35, ITGB2, EIF1B, DRC2, UPF2, SIRPB2, CTSH, FCAMR, GPR27, HBA1, UBAC1, ARHGEF18, PPP2R3C, LIPN, CD1C, NUP50, ZDHHC11B, RASAL3, DNTTIP1, CCDC59, IPCEF1, MT1H, RSBN1, HCST, RASGRF1, DENND1C, SFSWAP, RFFL, SF3B5, PSD4, CAGE1, GPATCH2L, SVBP, HPCAL4, CKM, DLEC1, HSPA14, PRELID3B, SH3BGRL, TF, PPP6R3, PNRC1, PCTP, PTPN7, CDC14A, CCR5, SERPINB13, BAP1, PIK3R5, NAA60, SAXO5, CTSE, MRPL9, IL18, GPR82, STXBP2, TCN1, ZNF408, PPCDC, LYSET, NCAM1, STK11, SH2B2, LCP1, PRPF38A, DRC12, ARHGAP26, FCER1G, YTHDF2, RGS14, ITGAX, TBXAS1, KISS1R, ANGPTL6, PRPF40A, YY1AP1, C9orf78, SF3B1, KRT72, RIN3, STX10, LILRB2, ADA2, TMEM81, IL6R, PPA1, LIPT1, ZNF230, NUDT16L1, CDKN2C, KBTBD8, H2AC21, ADPGK, CDC42SE2, PWWP2B, PRR14L, SF3B6, ITPKA, SLFN12L, ZSWIM3, KLHL15, TMA7, MFSD2A, APPL1, FAM110A, HDAC1, PAQR6, ASAH1, FCER2, TAC3, ATXN7L2, P2RY12, TLNRD1, PHKG2, PAGE2B, MON1B, CHGB, ZNF414, PTDSS1, SREBF2, DPP7, PYM1, ARHGAP9, TIPE2, CD83, GPSM3, CMIP, CCDC88B, TPT1, DDX27, WDR82, IL2RB, SLC52A3, OSM, RHBDL1, ENSA, AIFM3, TLR9, HBA2, KDM5B, DGAT2, CRISP3, RESF1, GPX1, DNAJC4, S100P, RHD, STRN4, TENT2, DNAH6, C1orf50, CLCN7, ZNF592, HNRNPUL1, SKIDA1, RBBP5, ADCY7, CIROZ, AVPR1A, DNAH8, SIK3, IL22RA2, IL1RN, EVI2A, FBRS, RHOU, RGS19, FGFR3, CYC1, SLC43A3, ESCO1, TNFRSF4, PPP3R1, ARL8B, BMP8A, EIF2B1, PQBP1, PXK, RAD23A, ORAI3, MGAT4A, GTF2E1, SLC24A4, PRR13, ADGRE2, SHLD3, TRAPPC2, ZUP1, OVGP1, FAM209A, FCGR2A, MTA2, LONRF3, MAFA, PLEK, MORN3, POLG, YTHDC1, MKRN2, ARMC7, GABRA4, LCOR, HAL, C3orf62, AGTPBP1, ADRB1, ISY1, SIGLEC9, FMO5, RBM48, GRK6, CYP2R1, ZSCAN10, MAPK14, TMPRSS4, MLKL, TNFAIP8, RARA, CSNK2A2, HBB, RNF24, NUTM2E, DEFA1B, ATP8B3, ZNF776, CTSG, INTS4, VNN2, TOP1, MNX1, FAM193A, TRERF1, IZUMO4, PNPLA1, PTK6, APOBEC3G, EXOC3, ATP2B2, TPP1, RHEBL1, RNF126, EVPL, NAIP, SLC25A36, ALKBH4, THOC7, SLC6A13, CYBB, TXNIP, USP20, ANKRD13D, WNT1, XAB2, WTAP, THEMIS2, DPP10, PTPN22, MED26, SNW1, PIPOX, BARX1, GZMM, CDK12, OCSTAMP, INAVA, LAMTOR4, CAB39, SH3BP1, GFI1, PAPOLG, DOK2, RFPL2, BHLHE22, CDCA4, UBE2W, RNF40, PTPN18, CEBPG, RPL36AL, IRAK4, RAB40C, WNT10B, ARPC3, PIM3, PPT1, FMNL1, TGM3, ITGB7, PTAFR, CD3D, CMTM2, ZNF490, CCDC12, GPBP1, CFLAR, ZNF524, NLRP3, TNR, TRIB3, CASS4, CNBP, SIRPB1, DCSTAMP, PRKX, EVI2B, SHH, LSP1, RILPL2, TOMM40L, RELL2, CD1A, KLRC4, TMEM164, GTF3A, AKAP8L, SLC44A1, ST8SIA4, ITGAL, TRIR, P2RY13, ESRRB, TFPT, ARG1, BBC3, SEZ6, USP4, ARAP3, SAGE1, ZNF799, CCDC159, PUF60, GNLY, RBKS, PRSS36, ZNF341, FXYD2, HES6, LTK, KDM6B, GRIN2C, ATF4, FCN1, HNRNPC, LRIF1, NDUFB5, STK40, SMYD3, EIF2S3, AQP9, DGAT1, IGSF6, MS4A6A, ZNF516, GOLGA8H, HPCAL1, TEC, TRAF3IP3, DCAF11, DPEP2, GPBP1L1, VPS16, TBC1D10C, ZNF34, TNNI2, STX3, SBNO1, PGP, MCTP1, PCIF1, CLN3, ZNF557, ALOX5AP, DBR1, SH2D1A, NEUROG2, CBL, BAG6, NFE2, ARHGDIB, IKZF5, ACKR1, FCSK, LST1, PI4KA, LPAR4, CAPN10, DENND3, SNAI3, HBD, UBA52, TLE3, PRF1, RGL2, HP, MAF1, TNF, ARHGEF2, TLR8, ZC3H11A, TMEM255A, CFD, CHRM4, LBX2, ZNF211, DRC5, CISH, ADAM8, ADORA2A, PBX2, ZNF586, TMEM65, LYPLA1, FGFBP2, GGA3, H2AC20, TMEM216, GEMIN7, ADAP1, P2RX7, CD302, SIGIRR, ZBTB7B, MAX, IL2RA, F5, STAB1, USF3, KIF21B, FGF17, NMB, NT5DC4, USP19, MAFG, FRAT1, SPG21, UBOX5, ARID3B, LSM14A, OTOF, RAMAC, GCM1, AGT, EFHD2, ACOT8, NOCT, IRGM, IL17RA, DIS3, TMEM273, CLEC7A, CYP4F12, YBX1, KIRREL2, SSTR2, ARHGAP4, CXCL11, POU2F2, LHX2, SLC27A6, IL2RG, REL, OTULIN, GAS7, HSD17B11, FAM209B, CLEC12A, HCK, SSBP4, EIF4EBP2, PHACTR3, IRF2BP2, JARID2, KIF26A, MAML3, CLK3, USF2, RAB3D, DNAJC7, NTN1, ROPN1L, TMEM70, FDFT1, ESRRA, TBC1D30, DHX34, CD37, VHL, DGKG, ZNF174, NKD2, CD33, PDCD1, PPP1R16B, CLTCL1, ST3GAL2, SAMSN1, RBM22, CCDC88C, CHCHD2, PTGR3, CGAS, RAC2, IL10RA, LOXHD1, GCA, BATF, PDE3B, AVL9, CEP19, NFATC3, RNF166, CLDND2, TRIM15, PROK2, H2AC7, CD2, CNR2, BEGAIN, PDE6H, RNFT1, TMEM170B, GPANK1, DOCK8, LTB4R, NDUFA13, FBXO34, AKNA, ATP5MG, TRIM10, ATP8B4, AFG2B, TMPPE, PFDN2, LAPTM5, IL3RA, PPP1R27, ADGRE1, PLPPR3, CXCR4, ATXN7L3, ZNF646, CCL1, APRT, COL9A3, DMXL2, ZC3H15, CASP8, NFKBIL1, HSPA6, NFAM1, ZNF780A, FAM78A, ADGRG3, ZNF398, CASZ1, NME6, SLC26A6, RASSF4, DUSP12, FOXO4, LTAP1, BAG1, PADI4, IKZF3, DOCK2, SPTB, GPRIN3, ALAS2, PPP1R8, ADGRB1, AGO2, STING1, NDUFB9, UBE2J1, MAPKAPK3, LMTK1, MBP, PCBP1, PHF3, EIF1AD, LYST, RPS6KA1, FAM107B, MYO1G, PLB1, PGC, CEACAM3, UPF1, CSTA, UQCRFS1, OXA1L, ITGAM, WBP11, LTA4H, AMN, ZNF317, ISG20L2, CFP, RAB24, TIAL1, NKAPD1, IRX3, GALR2, RLN3, NOD2, PAPOLA, PILRA, RSRP1, MRM2, MPC1, UTP11, OPA1, PTPN2, CA1, SP2, ATP6V0B, CLEC4E, ZBTB49, PRRG4, CBX4, TBCC, S100A8, F13A1, CSNK1G2, RTN2, LRCH4, ABCA7, DAP3, WRAP73, NFKBID, FBXO24, PRLR, DEFA4, ENGASE, CCSAP, CD86, WAC, GATAD2A, CDX2, LSM14B, ZC3H3, FAM81B, RNF31, PIGC, XBP1, MAU2, KLRB1, VSIR, ZNF451, C19orf38, MAST3, AUP1, TRIAP1, USP15, ICAM3, ACP3, SWSAP1, KIR2DL4, ZNF136, NAPSA, CD300C, GTSF1, REG4, PSMB10, ADGRL3, APOBEC3H, PPP6R1, CYRIA, AGRP, S100A9, PUS3, SDHD, GTF2F1, APOC2, GAB2, PCGF1, PPEF2, SULT2B1, EXD1, MEFV, NELL2, PGS1, ARTN, RNF114, CHD1, HDAC4, DEFB1, EEF1D, NCR2, SLC66A1, LRRC25, GIMAP1, GOLGA8R, HECA, CRTC2, CD244, ISL2, LY6G5C, PLCB2, KDM3A, GPR84, REXO1, RRP8, ADNP2, GMDS, GHRL, MIDEAS, PIWIL4, KDM2A, SAFB2, TRIM11, CASP9, CORO7, TOR3A, RBM38, ENTPD1, RNF2, NTNG2, MAGOH, TESC, EP300, ZNF707, PTGER4, GPR61, EPC1, CHRFAM7A, ENY2, ZNF394, COMMD3, RC3H1, PISD, TMEM154, ZBTB17, AOAH, TM6SF1, PLA2G2C, KCNE3, DNAAF3, TREML4, NARF, NFKB1, CD300A, ILKAP, C2CD2L, C10orf105, FBXL15, NLRP6, RBM23, RCBTB2, MRTFA, ABT1, R3HDM4, GLP1R, ZNF784, GSTK1, IL33R, KIFC2, ARNT, PGLYRP1, NLRC4, NXF3, WAS, SUB1, SNX27, MMP25, RSPH10B, EMB, PLAGL2, SPOCK2, ACADS, MXD1, UBXN2B, ZNF598, IGLON5, PTBP3, SMG5, TMEM121B, GOLGA8M, EPB41, CARD9, MCRS1, NCF4, IRS2, RET, CHD7, SFT2D1, COX7B, PFKFB4, PIM2, KCNN4, ZBTB46, CHCT1, SGTA, BCL2L11, GPCPD1, CORO1A, GNA15, CTDSP1, TRPV5, CNPPD1, EPC2, TNFRSF1B, ACSL1, TPSAB1, ARID4B, MED30, B3GNT5, CCDC117, S100Z, OLIG1, FAU, LAMTOR2, CDK11A, ORM1, ST3GAL4, INO80, CCAR2, RXFP1, NMUR1, MOB1A, COX19
Column: 41375_2023_2098_MOESM1_ESM.xlsx-F-Common_upregulated_DE_genes_from_D_and_E

Genes (1205): AXL, PXDC1, OSTC, PKIA, ST6GALNAC5, CDC14B, JAM3, MID1, LAYN, PPP1R3F, ACOX3, PLCB3, RAB40B, PRRT1, CALML6, TMEM181, FAT3, GPR137C, NBPF1, DLG1, TAF9B, ATR, DRP2, GPR21, OXTR, RTKN2, TDRP, C22orf15, CBR3, IFT88, HRK, PIERCE1, SCRN3, FAM171B, ESRP2, ALG14, KLHL41, NR3C2, LMAN1, TMEM178B, GRIK2, PRDX4, RAD50, LMO7, E2F7, ZNF843, CEP78, CAPSL, PTCHD4, AKT3, KCTD3, IFT140, GPR180, TMC7, GPR176, SSPN, NPAS3, RAI14, SOX30, TMEM14A, PRRT3, VAMP5, ELP1, CAVIN1, UGGT1, ENPP5, GLRB, DGKH, TXNRD3, KSR2, TTLL11, MORN4, C3orf52, JPT2, TSPAN11, ZHX3, EBF1, CCDC8, TUB, MMP11, C4A, TRIP6, TRAM1L1, FHL1, NPR1, MORF4L2, PGM5, ELAPOR2, SYDE2, LEP, CPED1, AP3M2, IL37, SCN1B, MDH1B, ARNT2, FMNL2, NME7, PYCR1, ZNF208, SRPX2, THRB, AQP5, PDE5A, SPIRE1, RGS11, B4GALT2, TTC6, TTC23L, ASAP2, CABYR, KIF18A, C3orf18, NPHP1, DCUN1D4, MAGED4B, PTPN21, B9D1, RNF182, SLC38A6, LRCH3, ANO2, ZNF23, ECI2, BTBD8, STOML1, OR3A2, CFAP97, CCL13, CKMT2, ZNF154, BICD1, ATP8B2, CCN4, DZIP1L, BCO1, GPRASP3, CLSTN1, VSIG10, ADAMTSL1, ZSCAN20, DLG3, NMU, POU5F1, AADAT, DSG2, ZDHHC21, EVC, ARHGEF26, COL6A3, GJC1, ASAH2, PDE10A, SPTLC3, FOCAD, NFIB, CATSPERT, IFT74, WFS1, PRRT2, GAL3ST3, CDCP1, LGMN, RPGRIP1L, GBP1, BAAT, PIN4, SPDL1, DDR1, FMOD, PDE1A, DNAH5, AKAP6, MPP2, ZNF358, ARL9, IL1RAPL1, TMEM185B, NAP1L2, ABCG2, GJC2, VSTM5, SLC41A1, NKAPL, AEBP1, LGR5, RARRES1, NCKAP1, NT5DC2, GNA11, CHMP4C, AKAP12, PDE3A, ALG9, SCRN1, SLC25A4, FAXC, MYO1D, BTBD3, EMILIN1, CROT, FSTL1, DMKN, PRKG1, MAGED4, ELMOD2, ATG2B, IL33, NREP, WWC1, PYROXD2, PACS2, NDN, TMSB15B, SASH1, DKK1, KRABD1, CTTN, MAP9, PARG, DDB1, KLHL42, SEMA5B, BBIP1, FNDC5, FTSJ1, PDIA5, MAMSTR, SCN3B, CHIC1, SEMA3C, SH3GL3, ACO1, TCTN2, MESD, FOXM1, SCN3A, MAGI2, BAIAP2L2, HACD1, ZNF483, MTX3, HIBADH, HOXD3, DPY19L4, TNNC2, EYA4, SMARCA1, SCN7A, PLOD2, TRIM59, FAM149A, CMKLR1, IFT43, TMEM220, EVA1A, LRRC38, ZNF385D, FAM114A2, ANKRD29, MAP3K9, CFAP54, L3HYPDH, DRC11, ALB, IGF1R, ACVR2A, ZNF827, GALNT5, CRMP1, BBS5, BEX3, SLF2, STT3A, BACH2, RORA, ZNF287, REEP2, DZIP3, PSD3, CLGN, CCDC141, VTN, GGT7, PRDX1, DISP1, SORBS3, INSYN1, RPL39L, MARVELD1, LRRN4CL, COG4, TMEM138, DDAH1, PDZD2, GTF2A1, COG6, LRRC4C, ASAP3, SDC3, HACL2, LONP2, PTK7, RIMKLB, SGIP1, IFT70A, UGDH, DCBLD2, PNMA8A, CBX1, ENO4, GLI1, RAB9B, TXNDC15, RTKN, INHA, CNKSR3, CREB3L1, EFCAB7, CCDC184, FSIP1, CHCHD6, ZC3H7B, FAIM, MAP1LC3C, KLHL13, CCDC136, SLC4A7, DMPK, ALDH7A1, ZNF880, SMYD4, RHOBTB1, ZWILCH, DCTD, CAND1, EHD3, GPRASP1, ZCCHC14, WIZ, SEC14L2, PRPS1, TLN2, ZNF454, ZNF471, CEP112, CEP55, GOLT1A, ASTN2, TTC12, SLC7A8, TMEM240, F2RL2, CDC42BPA, THSD1, CTF1, EFR3B, ANKRD50, LRRTM2, FAT4, CIART, PARD3B, AFAP1L2, MLF1, SUSD5, AARD, FAM120C, CXCL12, SHANK2, RGN, BPHL, CYP26B1, GLB1L, RGS3, MFSD8, FITM2, CFAP90, ASAH2B, B4GALNT4, WWP1, MME, SPRED1, CCDC152, GRB14, MICAL3, CDH6, RPS6KA6, GABRB3, CCDC9B, SYT1, SEMA4F, PIGF, ABI3BP, DNAJC18, ALG11, SYNDIG1, FKBP14, SLC18B1, PFN2, PRG4, ATP11C, ZNF626, MYO1E, OGFOD3, GMPPB, ERCC2, SYDE1, PRPF40B, NFATC4, PRTFDC1, MCOLN1, CSE1L, VKORC1L1, CDKL2, MAP3K7CL, ENDOD1, DPY19L1, TOP6BL, TRIM16, SMO, EPHB1, SARM1, TRAPPC13, RGL1, ZNF578, VIP, SLC16A2, ERBB2, ITGA2, SPATA7, EMC2, AGFG2, MYO10, IL13RA2, PRR15, TCEAL2, TRO, UBR1, TMEM254, ZNF239, TCAF1, BICC1, GTF2H5, MSANTD2, PEX3, DNAJC15, UCHL1, NCKAP5, HGSNAT, ULK2, JAM2, MAP2, CLCC1, SLC25A27, USP13, LMF1, BMPR1B, CILK1, MEOX2, PACRGL, PRKD1, MTMR1, LYPD1, TUBB, GALNT15, ARHGAP20, MMUT, CHM, ZNF732, ENTPD5, TRIM47, ADAMTS13, PSMC3IP, ZFP37, C8orf34, IFT38, CYB5D1, PLS3, EFNB2, MAF, MIPEP, GNPNAT1, GALNT12, GCK, B3GNT9, ETNK2, CERK, ADGRG6, PALMD, PAWR, NXPH2, ADGRF5, CSTPP1, TIMMDC1, ARHGAP22, DLGAP5, PABPC5, METTL6, BBX, RIOX2, VDAC1, RHBDD1, WDR19, SACK1D, ADCY6, SWI5, IFT46, ZSCAN30, AOX1, SLC9A5, CALD1, CDC16, GPNMB, FBLN1, B4GAT1, SLC35B4, CRHBP, CIP2A, MAP7D2, CASKIN2, NXPE2, KCNS3, ZNF677, LUZP2, DOK4, BRSK1, CEP97, SLC46A1, PRICKLE2, TGFB1I1, EPB41L2, FCF1, ORC3, SDR42E1, STEAP2, KCNMA1, ETV1, TPM1, CENPN, EHBP1, TNFSF4, CEP126, TBCK, AHI1, FAM167B, KCNS1, P3H2, STXBP4, LDB2, TMEFF1, RIC8B, PCDH9, ROCK2, ABCB8, SNAP25, KAZALD1, TMEM237, MNMIP1, RNF180, BCAS4, NAV1, MICA, EBI3, HECTD2, MPDZ, GRB7, CCDC81, NIPAL3, STXBP1, FAM229B, PEG10, ABCC3, HS3ST1, ATRX, NAP1L3, EBNA1BP2, IPO8, VPS45, EDA, EXD2, ADORA1, PRRC1, SLC35D4, SAP30L, RAB23, MAGED2, TLL2, CDH18, CBLN3, PBK, KIF7, ADAM21, RXYLT1, ZNF528, DTX3, RERG, CCDC122, TCEAL8, ZC2HC1A, MAPRE3, SMAD1, TRAPPC3L, CD2AP, TTLL1, EHD2, TMEM125, CENPI, TPGS2, ANKRD26, ARHGAP35, SLC30A6, IFT81, RABEPK, FBXO21, HYKK, PPP1R13L, LRCH2, PIAS3, TSPYL4, CFAP70, FRRS1L, EXTL2, TMEM231, LPCAT4, SEC22B, ERN2, SLC11A2, MAP7D3, NUDT12, RBMS3, NEDD4, SLC35E3, TMEM26, TRIM44, DDX47, L1TD1, PRELID3A, KLHL22, CDH10, CXADR, PRCD, PXDNL, PRKAA2, ZNF630, RND2, CDS1, GFM2, POGLUT3, YY2, TMEM17, LRRC1, CNN1, MICU3, FABP3, ZNF275, DIAPH3, MAOB, ZNF404, GPR155, ANKH, TCEAL6, USP5, ZNF771, ADAM33, CDR2L, SIK2, BTN2A2, SLC22A17, NRP2, BMERB1, GPR173, GAL3ST4, ABI2, SLC35A3, FAM3C, STMN2, MEGF8, MAP4K5, MELK, MYLK, PBX1, UBFD1, TCP11, CD109, MMP16, ARMCX1, PLCB4, KCNT2, ANKS6, TMEM40, IPO5, HR, RABGAP1, ENO2, METTL24, MDGA2, PRDM5, CFAP20DC, FZD6, ACSS3, AKAP11, KIF20A, KCNJ8, TMEM130, RNF152, PTGDR, TRPC1, PKIG, KIF6, BACE2, HACD3, SCNN1A, ANKIB1, ZNF774, ETAA1, ERCC6L2, SLC26A2, HDGFL3, ITGB4, ADAMTSL3, PFKM, SGCG, PLSCR4, HAS2, ZNF502, FKTN, ALK, BTC, PCNX4, SNX7, PEMT, NRSN2, KANK1, DAAM2, IRF6, CLOCK, SAMD4A, PXYLP1, RNF150, BCL2L2, RGL3, KIF5A, ELOVL2, ETFBKMT, GSTA4, SLC38A7, SYT7, TMEM98, FARP1, NRP1, SLC35G1, PATJ, CISD1, CUTA, SYNJ2BP, HEATR5A, ARSL, CENPS, POMGNT1, C1orf21, BDH2, CACNB3, PIK3R2, NMBR, AASS, SERPINE2, TCEAL9, PKP2, KHDC1L, GSTO2, PLXNB3, MFAP5, CHADL, ARHGAP42, CD81, ENOX1, TOM1L1, FCRLA, CYGB, CHODL, FRMD5, CAPRIN2, MYO9A, FGFR2, NPR2, UNC13B, TLCD5, LIMCH1, DYNC2I1, CYP2U1, SPAG16, PDZD11, BBS7, PPP2R3A, GLCE, PHLDB2, PGR, TTC39B, NUBPL, TBC1D19, WASF3, PLA2G12A, C1QTNF6, FAM156B, NAALADL1, ACOX2, GNB5, C4BPB, ZNF568, C2CD2, TTC8, ESPNL, GPSM1, TAF7L, MRTFB, DOCK3, DAG1, TBCEL, LIMA1, CKAP2L, SLC4A8, DNASE1L3, C12orf75, CADPS2, CDO1, PEAR1, EXOG, FGF16, FAM13A, RAB11FIP3, FAM228A, SOWAHC, LHFPL6, TMEM67, ZFP90, SKIC3, RHOJ, CAND2, LRATD2, MBTPS2, INVS, AFAP1L1, FUT8, VCAM1, SLC44A2, AMOT, SCFD2, ZNF300, TMEM106B, CARMIL1, TEK, NUDCD3, FRMD6, ECRG4, IRAG1, NUDT11, FHL2, LAMA1, TMEM200A, KIAA2012, TMEM252, ZNF462, ENTPD6, HEMK2, TEF, FAM171A2, TCEA2, ZNF214, BAG2, EVC2, PCDH17, LGALSL, DSCAM, ZNF728, DPH1, C10orf88, NEDD4L, POMGNT2, ANKS3, CADPS, SUGCT, PPP2R2C, MOSMO, CAPS2, TTC23, ARMCX4, SPIN1, ARHGAP5, GABBR2, PIK3R3, ARHGAP28, COX16, RTL6, WBP1, GNB3, PTPRS, GRAMD2B, GPR161, SLC9C1, FKBP10, MARCHF10, EFL1, NAALADL2, OSCP1, TRIM61, RACGAP1, CCDC50, NLGN1, PLAT, UNC13A, PLEKHA4, MYORG, SELENOP, CRYZ, INTU, FBXW8, LOX, FMNL3, WNT5A, COL6A6, PDE4DIP, STK25, FAM133A, SAMD12, KATNBL1, ITIH3, TJP2, STK33, CYB5B, MINDY4, STAMBPL1, MAGED1, C17orf75, PLEKHG4B, KLHL7, ENTREP3, GLRX3, RCN2, PLA2R1, CENPE, P4HA2, DHX57, PLEKHA1, CEP290, CTDSPL, GARIN1A, ARMC9, RUFY3, DACH2, BLZF1, KCNIP3, LRIG1, KCNJ12, STK39, CTNNAL1, GRIN2A, QSER1, DYRK3, EFS, ZDHHC9, TMEM267, CNTN3, DAB2, ST6GAL2, MEI4, VEGFB, FSD1, RARS1, LDOC1, PLCD4, DRC4, AKR1B1, RGS17, BBS1, TLCD3A, PHETA2, MARCHF4, FZD4, AKNAD1, IL15, TULP4, AUTS2, MYH10, PCNX2, TMEM25, FBXL22, CCL2, CSF1, CIB2, DNAJC24, RBP7, PHYHD1, ROBO1, TSPAN9, NR2F2, NUDT10, TINAGL1, SLC35F5, PKD2, APOL3, SALL2, HHIP, HMOX1, ADGRL4, HS3ST2, HYI, DPF1, NDRG4, NLGN2, KPNB1, SH3BP4, HEG1, CPLANE1, ZKSCAN7, METTL15, GLYATL1, HSD17B14, SLC16A11, DNAJB6, FBN1, TRPC6, CFAP91, CYP4X1, RGS22, PF4V1, PEX10, IFI27L1, DMRTA1, TMEM243, EVA1C, TJP1, SEC22A, SLC30A9, NBL1, BTN3A3, RASSF6, NEK1, TGFBI, ARHGEF10, DGKI, FKBP11, ARL1, SLC7A9, MOCS2, REXO2, ALDH18A1, KCNAB1, TMEM263, PRIM2, TXNDC5, DCLK2, VPS13A, CTNND2, ULK4, SPOCD1, APOLD1, CAVIN4, MFGE8, SRPRB, RRM1, TNK1, ZC2HC1C, ESR1, ZNF618, ADH5, FAABTP, ZNF135, PKD1L1, ICA1L, AMOTL1, CREBL2, GPRASP2, RTL8B, LURAP1, ZFP69B, CUL4B, PTPN13, A2M, LRRC49, ARL10, PDGFB, CCDC89, CDC25B, ARHGEF16, CORO2B, FKBP7, SLC37A3, ZNF354C, FJX1, LANCL1, GNG12, GXYLT2, CNN3, CA9, ZSCAN23, KLF12, SLC39A14, SIPA1L3, SMTN, NR2F1, KIAA1671, COL5A1, C7orf57, RAB40A, MAGEE1, MAGI1, ZDBF2, GRIA3, NID2, MPV17, AOPEP, LTBP3, HSPB8, SPATA4, MACIR, NDUFAF2, AIRE, EPB41L1, ZNF423, DTWD1, WTIP, CYP26C1, TSNAXIP1, IQGAP3, TMEM165, PAX8, ABLIM2, ATP9A, PON2, NEURL1B, TPD52L1, PJVK, PIMREG, SGPP1, KIAA0753, B4GALT7, ARHGAP39, ACSM5, KDELR3, SLC2A10, SLC25A14, CDH1, BEND7, TMEM106C, ABCA4, HMGA2, BDNF, EIF2B3, G6PC3, DACT1, VWA2, TCEAL7, CLIP4, TMEM132D, CDKN3, MAGEH1, IARS1, F2R, TIMP3, DEPDC1, ZSCAN18, SPTBN1, HTR2A, PSMB5, ZC3H14, KLF8, DUSP26, TMOD2, LIPA, GNAZ, GNG11, GSG1, IL1RAPL2, ZNF112, MFAP2, ZSWIM5, XYLT2, VPS35, RASSF9, CFAP263, ALDH1B1, ARMCX2, RBBP9, SEPTIN10, XXYLT1, TM9SF1, DTD2, KLHDC1, PACSIN3, GPR135, ZDHHC13, HGD, FAHD2A, TMEM171, RBFOX2, DST, IFT56, NBEA, ERGIC1, ATXN10, PF4, TMEM45A, ARL6, FAM111B, CLVS1
Column: 41375_2023_2098_MOESM1_ESM.xlsx-G-Common_downregulated_DE_genes_from_D_and_E

Genes (105): APC, ACVR1, ACP3, ABL1, ACVR2A, ABHD17C, A4GALT, ACTG1, ACSL3, ADPGK, AGER, ALB, ARNT, BCL3, ABCA13, ABCA4, ADAMTS7, AKAP11, ABHD12, ABCA1, ADIPOR1, ACSL1, AKAP8, ADAMTS1, CHMP1A, ADD1, ADCY7, AKTIP, AKT1, ACTL6A, AVPR1B, ADORA1, ACKR1, ATRX, ARL1, DNA2, ADGRF5, AP1G1, ABCB8, ADAM8, ACVR1C, APAF1, ABT1, AKAP8L, AFAP1L2, ADNP, ATOH8, ADORA2A, ALG10, AP2M1, APOE, AKR1A1, APOBEC3G, ABR, BAG6, ADCK1, ACACB, AAAS, ABCD4, ATAD5, ANP32B, ARHGAP35, ACTA2, AGO4, ABHD5, CCNT2, ADGRG3, AMBRA1, ADGRE2, BCL10, ADAM10, AGPAT2, AADAT, AMER1, ADGRB1, AIP, ABI2, ABCD1, AGBL4, ARRB1, ABCC6, ADCY6, ACTN4, A2M, AIM2, LMTK1, ARL8B, BAG3, CDC73, AGO2, AASS, ABHD6, ABCA7, ANXA1, ARG1, AARS1, ATR, ACTR3, ANXA2, ABI3BP, AIF1, AAK1, AGT, AIFM2, BSG
Column: 41375_2023_2098_MOESM1_ESM.xlsx-H-Unnamed_5

Paper: PMC10912025
